Paper: PMC5601745
Source: Rummagene, which extracts columns of genes from supplementary tables. Genes are given as human symbols even where the study used another organism, and not in the table's order.

Column: oncotarget-08-59446-s002.xlsx-Sheet1-Unnamed_6
Genes (158): NOP2, PTPN14, OR2T27, GTSE1, SRCIN1, CYP4F8, DOP1A, POM121L2, TBX6, HNRNPR, UBQLNL, MAN1A1, FBXW11, SKIC3, DNASE1L2, OXR1, TTN, ZFYVE26, FNDC7, FUCA2, PLK3, URB1, PLIN4, TEX30, DOK2, C10orf90, LRP2BP, ST14, COL24A1, CARD11, RNF123, SSH1, SULF1, TMED5, ACAD10, GIGYF2, CD200R1, LRRC8A, NOBOX, ENTPD3, SLC13A2, ZNF587, ALDH1L2, MAMDC4, SHCBP1, DOP1B, ACAN, AHNAK2, SPDEF, TENM4, IST1, ZNF492, SHISA6, SMG1, ELAC2, SLC26A2, ZNF7, MOCS1, CLASP2, KRTAP5-8, DZIP1, RNF170, ARRDC2, SNORC, NUBPL, COASY, PSG6, TAS2R31, KMT2A, DAAM2, THNSL1, FAM171B, VWA5A, NHSL3, EGFLAM, TRPV4, UAP1, TAS2R3, UQCRC2, WFIKKN2, DDX47, CHCHD5, DENND4C, ARID5B, ZNF425, MGAT5B, CUL7, MR1, TLE1, SYNGR2, FCGRT, RAB11FIP5, MFHAS1, NUP98, NDST2, ZNF354C, OTOP1, OR6P1, DUOX1, CDRT15, ADAMTSL1, NDE1, TTYH3, TMEM120A, ASAH1, MRPS23, AKT2, OR1D5, SIPA1L2, H1-2, SLC16A5, BPIFB4, ARSD, KDM3B, PTGR3, ISOC1, LYVE1, DDX55, GRM7, GNB3, IGF2R, OR8B3, SLC12A4, USP6, DECR2, SPATA18, KCNV2, KALRN, CROCC, KATNAL2, ENDOU, TAF1C, CORIN, PCMTD1, HS3ST3B1, IDH1, OR10H2, TOGARAM1, NEB, SLCO2B1, C8B, BEND4, MED12L, ACSM4, ATXN2L, MMP2, ADAM21, ZDHHC8, LILRA6, BLTP3A, ISCU, TMPRSS15, KRT6A, ANKRD36, DCHS1, NBPF1, PIK3CD, HYDIN

Column: oncotarget-08-59446.nxml--Gene; oncotarget-08-59446-s003.xlsx-Sheet1-Unnamed_6
Caption: GeneCards Database to further interpret these genes and found that 4 genes among the 16**2**  List of 10 genes mutated in the patient without in his parents by whole exome sequencingTAS2R31IGHV4OR15-8NCOR1RHPN2NBPF1IGLV5-45IGKV1D-43PCDHB13TRBV5-5AQP7
Genes (6): AQP7, NBPF1, NCOR1, TAS2R31, PCDHB13, RHPN2

Column: oncotarget-08-59446.nxml--Gene_1
Genes (80): OR10H2, GNB3, ALDH1L2, NDST2, SMG1, ZDHHC8, CYP4F8, TENM4, NUBPL, ISCU, WFIKKN2, DCHS1, AHNAK2, DNASE1L2, DOP1B, KRTAP5-8, SYNGR2, ZNF587, IST1, NDE1, GTSE1, SLC13A2, OR8B3, HS3ST3B1, ZNF492, LYVE1, SSH1, MRPS23, SHCBP1, PLIN4, HYDIN, MGAT5B, COASY, DUOX1, TRPV4, SLCO2B1, DDX55, SLC16A5, BPIFB4, KMT2A, TAS2R31, PTGR3, PSG6, ADAM21, ST14, FCGRT, SLC12A4, NUP98, CDRT15, DZIP1, ARSD, VWA5A, NOP2, OR1D5, KRT6A, TMPRSS15, DDX47, ACAN, ARRDC2, LILRA6, ACSM4, TBX6, DECR2, ACAD10, TAF1C, AKT2, KATNAL2, URB1, ENDOU, ELAC2, ATXN2L, USP6, UQCRC2, TOGARAM1, SHISA6, MMP2, SRCIN1, TEX30, UBQLNL, ZFYVE26
